Paper: PMC3712667
Gene lists read by software from the paper's tables and supplementary files (Rummagene). Names were converted to human gene symbols, whatever the organism studied; row order is not kept.

Column: mv-v19-1446.nxml--Haplotype
Caption: and the control subjects are shown in Appendix 1, Appendix 2, Appendix 3, and **Table 3**  Haplotype analysis results of rs1048661, rs3825942 and rs2165241 in LOXL1 for Greece cases with PEX and controlsGGTGGCGATGACTGTTGCTATTAC
Genes (5): GGCT, GLS, GLYAT, TAT, TGM2
